Paper: PMC8310580
Gene lists read by software from the paper's tables and supplementary files (Rummagene). Names were converted to human gene symbols, whatever the organism studied; row order is not kept.

Column: 13039_2021_Article_557.nxml--Gene_symbol
Caption: will shed light on the clinical, developmental, and other findings presented (see also Table **3**)  Summary of the genes included in the deleted area of our case. Function and disease association of the genes, pLI and haploinsufficiency score and OMIM number are providedATX1CAP2DEKFAM8A1GMPRKDM1BKIF13AMYLIPNHLRC1NUP153RMB24STMND1TPMT
Genes (11): MYLIP, CAP2, TPMT, DEK, NUP153, GMPR, KIF13A, KDM1B, NHLRC1, STMND1, FAM8A1
